Paper: PMC11395499
Source: Rummagene, which extracts columns of genes from supplementary tables. Genes are given as human symbols even where the study used another organism, and not in the table's order.

Column: ijms-25-09648.nxml-Table_1-Protein_Name
Genes (9): CLPP, HSPA9, HSPD1, HSPE1, HTRA2, LONP1, OMA1, SPG7, YME1L1
